Gene lists read by software from the paper's tables and supplementary files (Rummagene). Names were converted to human gene symbols, whatever the organism studied; row order is not kept.

Genes (52): IL17A, ICAM1, MMP2, PDGFRA, IL22, MMP13, CRP, MMP8, MMP10, HLA-DQB1, MT-CO2, CD68, PTPN22, FAS, HLA-C, ITGB2, MT-CO1, PRTN3, SOCS1, IL18, MMP3, HLA-A, MMP1, TNF, SSB, HLA-DQA1, MS4A1, ACE2, CTLA4, TRIM21, MPO, FASLG, IL2, TIA1, UROS, IL27, MEFV, MMP9, CD4, HLA-DRB1, ITGAL, KRT19, PDGFRB, IL6, HLA-DRB4, THBD, GZMB, TIMP1, STAT1, HLA-B, FCGBP, CD3G
Column: fimmu-14-1098140.nxml--Gene
Caption: proteins related to scleritis were identified based on the inclusion and exclusion criteria ( **Table 1**)  Scleritis-associated genes selected from eligible articlesACE2CD3GCD4CD68CRPCTLA4FASFASLGFCGBPGZMBHLA-AHLA-BHLA-CHLA-DQA1HLA-DQB1HLA-DRB1HLA-DRB4ICAM1IFNγIGAN1IL17IL18IL1βIL1RAIL2IL22IL27IL6ITGALITGB2KRT19MEFVMMP1MMP10MMP13MMP2MMP3MMP8MMP9MPOMS4A1MT-CO1MT-CO2PDGFRAPDGFRBPRTN3PTPN22SOCS1SSBSTAT1THBDTIA1TIMP1TNFTRIM21UROS

Genes (8): CD4, CTLA4, MMP9, IL6, IL17A, IL2, TNF, ICAM1
Column: Table_5.docx-0-MNC; Table_5.docx-0-Unnamed_10; Table_5.docx-0-EPC
Caption: using five algorithms in CytoHubba: MNC, MCC, degree, EPC, and closeness. As shown in **Supplementary Table S5**  Click here for additional data file

Genes (7): IL17A, MMP9, CD4, IL6, TNF, CTLA4, ICAM1
Column: Table_5.docx-0-Degree; Table_5.docx-0-Closeness
Caption: using five algorithms in CytoHubba: MNC, MCC, degree, EPC, and closeness. As shown in **Supplementary Table S5**  Click here for additional data file

Genes (8): TNF, CRP, IL18, IL6, IL17A, MMP9, ICAM1, CD68
Column: Table_5.docx-0-MCC
Caption: using five algorithms in CytoHubba: MNC, MCC, degree, EPC, and closeness. As shown in **Supplementary Table S5**  Click here for additional data file

Genes (6): HLA-DRB1, HLA-DQB1, ACE2, HLA-C, TNF, HLA-DQA1
Column: Table_7.docx-0-Infection
Caption: nine drugs targeting CD4 were found to be potentially effective for posterior scleritis ( **Supplementary Table S7**)  Click here for additional data file

Genes (10): CD68, CTLA4, CD4, IL6, MMP2, IL18, ICAM1, TNF, CRP, MMP9
Column: Table_7.docx-0-Non-infection
Caption: nine drugs targeting CD4 were found to be potentially effective for posterior scleritis ( **Supplementary Table S7**)  Click here for additional data file

Genes (10): GZMB, CD68, FAS, CTLA4, IL6, ITGB2, TNF, ITGAL, MPO, ICAM1
Column: Table_7.docx-1-Anterior
Caption: nine drugs targeting CD4 were found to be potentially effective for posterior scleritis ( **Supplementary Table S7**)  Click here for additional data file

Genes (10): TNF, PTPN22, HLA-B, PRTN3, HLA-A, CTLA4, CRP, IL6, CD4, MEFV
Column: Table_7.docx-1-Posterior
Caption: nine drugs targeting CD4 were found to be potentially effective for posterior scleritis ( **Supplementary Table S7**)  Click here for additional data file

Paper: PMC10102337
